Paper: PMC8444328
Gene lists read by software from the paper's tables and supplementary files (Rummagene). Names were converted to human gene symbols, whatever the organism studied; row order is not kept.

Column: ao1c03017.nxml--conformer; ao1c03017.nxml--Unnamed_0
Caption: and anion can be correlated with the strength of the interactions (Tables 4 and **5**)  Bond Distance between Sulfur and Oxygen of the Anion (Å) in C1–C25 ConformersC1C2C3C4C5C6C7C8C9C10C11C12C13C14C15C16C17C18C19C20C21C22C23C24C25
Genes (14): C2, C5, C4A, C9, POLR3H, TBL1XR1, C3, C12orf57, PLAC8, C6, BBS9, C7, SUPT20H, NUCLEOLIN
